Paper: PMC11351250
Source: Rummagene, which extracts columns of genes from supplementary tables. Genes are given as human symbols even where the study used another organism, and not in the table's order.

Column: biomimetics-09-00476.nxml-Table_6-CEC-2017_30D; biomimetics-09-00476.nxml-Table_7-CEC-2017_50D; biomimetics-09-00476.nxml-Table_8-CEC-2017_100D
Genes (11): ATP5PF, F10, F11, F12, F2, F3, F5, F7, F8, F9, MAMLD1

Column: biomimetics-09-00476.nxml-Table_10-Fx
Genes (8): ATP5PF, F10, F2, F3, F5, F7, F8, F9
